Gene lists read by software from the paper's tables and supplementary files (Rummagene). Names were converted to human gene symbols, whatever the organism studied; row order is not kept.

Genes (12): ABCB1 CD44 CDK6 EGFR GSTO1 KRAS MUC4 NFE2L2 PARP1 RECQL4 RUNX1 TP53
Column: 11658_2022_Article_348.nxml--CRISPR_Cas9-targeted_gene
Caption: technology identified the role of the Wnt/B-catenin signaling pathway in resistance to BCL-XL inhibitor ABT-**2**  Identified genes involved in drug resistance using CRISPR/Cas9 technologySLFN11APE1RSF1CDK5ARID1AAurora-BATRXBIRC5PBRM1SGOL1Tceal1ABCC9 and IL37MSH2ELP5FarnesyltransferaseFBXO42LZTR1, NF1, and TSC1 or TSC2BEND3Wnt/B-cateninMSH2, CLCA2, and PTCH2

Genes (13): APEX1 ARID1A ATRX BEND3 BIRC5 CDK5 ELP5 FBXO42 MSH2 PBRM1 RSF1 SGO1 SLFN11
Column: 11658_2022_Article_348.nxml--Genes_responsible_for_drug_resistance

Paper: PMC9204876
